Gene lists read by software from the paper's tables and supplementary files (Rummagene). Names were converted to human gene symbols, whatever the organism studied; row order is not kept.

Genes (5): FUS SYNCRIP TWF2 U2AF1 WDR1
Column: NIHMS1980901-supplement-1.pdf-9-TRA2B

Paper: PMC11056844
